Paper: PMC10838290 (part 5 of 5)
Source: Rummagene, which extracts columns of genes from supplementary tables. Genes are given as human symbols even where the study used another organism, and not in the table's order.

Column: 41467_2024_45308_MOESM13_ESM.xlsx-4d-Unnamed_111
Genes (9): ACTA2, ALDH1B1, ARHGEF17, DBN1, FSTL1, PLPPR4, SCRN1, TAGLN, TAX1BP3

Column: 41467_2024_45308_MOESM13_ESM.xlsx-4d-Unnamed_112
Genes (9): ARL4D, ATP10A, CAMK2D, GPC1, PAPSS2, PLEKHO2, RRBP1, SH3PXD2A, TAGLN

Column: 41467_2024_45308_MOESM13_ESM.xlsx-4d-Unnamed_113
Genes (10): ADAMTSL4, ADCY6, AHNAK, GAS6, NT5DC3, PLCB4, PLPPR2, PRSS12, RRBP1, THBS2

Column: 41467_2024_45308_MOESM13_ESM.xlsx-4d-Unnamed_114
Genes (9): ADAMTS1, DMD, FSTL1, LATS2, LMF1, PARD3B, SEMA3C, SYNC, THBS2

Column: 41467_2024_45308_MOESM13_ESM.xlsx-4d-Unnamed_115
Genes (10): ATP10A, CLDN11, DDAH1, FSTL1, MUC1, PAPSS2, PLPPR4, SMPD1, STX2, TAGLN

Column: 41467_2024_45308_MOESM13_ESM.xlsx-4d-Unnamed_116
Genes (10): ACTA2, ADCY6, CORIN, GPC1, NCS1, PAPSS2, PLPPR2, RRBP1, THBS2, TMEM214

Column: 41467_2024_45308_MOESM13_ESM.xlsx-4d-Unnamed_117
Genes (10): ADCY6, ANXA6, ARL4D, FLNA, FSTL1, HSD17B6, MGAT5, PALLD, SEMA3C, SORT1

Column: 41467_2024_45308_MOESM13_ESM.xlsx-4d-Unnamed_118
Genes (8): CDC42EP3, FSTL1, GPC1, KIF1C, LATS2, LMF1, PAPSS2, PCDHGC3

Column: 41467_2024_45308_MOESM13_ESM.xlsx-4d-Unnamed_119
Genes (9): CDH11, DDAH1, FLNA, HDAC7, HSD17B6, LMCD1, PAPSS2, PDE4DIP, TCEAL3

Column: 41467_2024_45308_MOESM13_ESM.xlsx-4d-Unnamed_120
Genes (10): ADCY6, CLEC3B, GPC1, ITGA8, MOSPD3, PODN, POLH, SORBS2, TMEM214, ZNF106

Column: 41467_2024_45308_MOESM13_ESM.xlsx-4d-Unnamed_121
Genes (9): ADAMTS7, ANO10, DHRS3, MMP19, MUC1, PALLD, PCDHGC3, THBS2, TPD52L1

Column: 41467_2024_45308_MOESM13_ESM.xlsx-4d-Unnamed_123
Genes (10): ACTC1, FLNA, GAS6, GPC1, ITGA8, MYO1B, PAPSS2, PODN, STX2, TRPC6

Column: 41467_2024_45308_MOESM13_ESM.xlsx-4d-Unnamed_124
Genes (10): ADCY6, CORIN, FLNA, MMP19, MSRB3, MYO1B, MYO1C, PTGIS, SYNC, ZNF106

Column: 41467_2024_45308_MOESM13_ESM.xlsx-4d-Unnamed_125
Genes (9): ACTC1, DBN1, LMF1, MAMLD1, MYO1C, NLGN4Y, PCDHGC3, SLC2A10, TAX1BP3

Column: 41467_2024_45308_MOESM13_ESM.xlsx-4f-Unnamed_1
Genes (729): ABCC9, ACAD11, ACADSB, ACOT1, ACOT2, ACOT8, ACOX3, ACTN1, ADAM19, ADAMTS12, ADAMTS2, ADAMTS6, ADIPOR2, ADRA2C, AFAP1, AGK, AGPS, AK5, AKR1E2, ALDH1B1, ALG13, ALG5, ALKBH6, ALKBH7, ALPK2, AMIGO2, ANAPC10, ANGPT1, ANGPT2, ANKRD1, ANKRD13A, ANO1, APBB1IP, APBB2, APOO, ARF1, ARHGAP31, ARHGDIB, ARHGEF2, ARHGEF28, ARL4A, ARL6IP4, ARSJ, ARV1, ASAP1, ASB1, ASB6, ASPN, ATG4D, ATP10A, ATP13A2, ATP13A3, ATP5F1D, ATP6V0B, ATR, AVEN, AVL9, AXL, AZIN1, B3GALT2, B4GALT3, BABAM1, BACE2, BAK1, BBX, BCAR1, BCAR3, BCAT1, BCKDHA, BID, BMP1, BOLA2B, BOP1, BPGM, C11orf24, C11orf96, C12orf57, C1orf198, C1orf50, C2CD3, CACNA2D1, CADM1, CADPS, CALD1, CALHM5, CALM2, CAMK2G, CAP2, CAPRIN2, CARD19, CARMIL1, CASK, CBS, CCDC152, CCDC50, CCDC81, CCDC92, CCM2, CCN2, CCN4, CCNB1IP1, CCZ1, CCZ1B, CD2AP, CD2BP2, CD58, CDC42BPB, CDH2, CDK15, CDK6, CDKL5, CDYL2, CENPV, CEP104, CERCAM, CFL2, CHIC2, CHPF, CHST15, CHST3, CHSY1, CHSY3, CIAO2B, CILK1, CITED2, CLOCK, CLSTN1, CLTB, CMTM4, CNN1, CNST, COBLL1, COG1, COG2, COL11A1, COL12A1, COL3A1, COL4A1, COL4A2, COL5A1, COL5A2, COMMD7, COPG1, COPZ2, COX17, COX20, COX7B, COXFA4, CRACR2A, CREB3L1, CRPPA, CSNK1E, CTDSPL, CYB5R2, CYCS, DAP, DBNDD2, DCAF4, DCLK2, DCTN6, DCUN1D3, DDA1, DESI1, DGAT1, DGKI, DIP2C, DLC1, DLGAP4, DMD, DNAJB4, DNAJB6, DNAJC6, DOCK1, DOP1B, DORIP1, DSG2, DSP, DSTN, DUSP10, DVL3, DZIP3, E2F3, EBNA1BP2, ECM2, ECPAS, EDEM1, EDIL3, EDN1, EEF1E1, EHD3, EIF1AD, EIF2B4, EIF2D, EIF3F, ELOA, ENAH, ENC1, ENPEP, ENTPD5, EPDR1, ERCC2, ERN1, ERRFI1, ETS1, ETV6, EVA1A, EVI2A, EVI5, F2R, F2RL2, FAAP100, FAIM, FAM171A1, FAM174A, FAM89A, FAM89B, FAR2, FASTKD4, FAT1, FAXC, FBN2, FBXL5, FBXO3, FCF1, FGF1, FIG4, FLI1, FLNA, FMN1, FNDC1, FNDC10, FOXD1, FRMD4A, FRMD6, FSTL1, FSTL3, FTSJ1, FXR2, FZD2, FZD4, FZD7, FZD8, GAB2, GABPB1, GADD45A, GALK2, GALNT10, GASK1B, GATA6, GCC1, GCLC, GCNT4, GDF15, GFRA1, GFUS, GGCT, GMPR2, GNAI2, GNB5, GOLGA5, GOLGA8K, GOLPH3, GORASP2, GPR141, GPR176, GREM1, GRIK2, GRK2, GSTM3, GTF2E1, GTPBP1, GTPBP2, GYG2, H2AJ, HACD2, HAX1, HCLS1, HCN2, HDIP1, HECW1, HENMT1, HIBADH, HIVEP1, HK2, HLA-B, HLA-G, HMBOX1, HMG20B, HMGXB3, HNMT, HSBP1, HSPB8, HUNK, HYI, IDH2, IER3, IFFO2, IFNGR2, IGF2BP2, IGFBP7, IKBIP, ILK, IMPDH1, INHBA, INPP5F, IQCJ, IRX3, ITGA11, ITGA4, ITGA5, ITGA8, ITM2C, JMJD6, JPH2, JUND, KAT2A, KCNE4, KCNG1, KCNH1, KCNK6, KCTD1, KCTD13, KCTD15, KCTD20, KDELR3, KDM4A, KDM5B, KIAA1549L, KIF26B, KLF12, KLF2, KLHDC3, KLHL7, KRT18, KRT19, KRTAP1-1, KRTAP1-4, KRTAP1-5, KRTAP2-1, KRTAP2-2, KRTAP2-3, KRTAP4-12, KRTAP4-8, KRTAP5-4, KRTAP9-9, L3MBTL4, LAMA1, LAMC1, LASP1, LATS2, LEMD2, LIMK2, LIMS1, LIMS2, LIN7B, LMO7, LRRC8A, LYPLA1, MACROH2A2, MAFK, MAGED2, MAGED4, MAGED4B, MAGI2, MAMLD1, MAP1S, MAP2K3, MAPRE3, MED27, MEIS1, MEIS3, METTL22, METTL5, MEX3B, MFAP2, MFAP3L, MGA, MGAT5, MICAL2, MICALL1, MICU3, MIEF1, MINAR1, MMP16, MOCOS, MORC2, MOSPD2, MPC2, MPP1, MRAS, MRPS18C, MRPS23, MRPS24, MRPS28, MRS2, MSRB3, MTMR2, MYDGF, MYH9, MYL9, NAA10, NABP1, NALF1, NAT1, NAV3, NDFIP2, NDUFA12, NDUFA5, NDUFA8, NDUFAF4, NDUFB4, NDUFC2-KCTD14, NDUFS2, NDUFS4, NDUFS8, NEDD9, NEK7, NET1, NEXN, NF2, NFYC, NKIRAS2, NLRP10, NLRX1, NMD3, NMNAT2, NPAS1, NPRL2, NRIP1, NRXN3, NSG1, NT5C2, NTF3, NTM, NUAK1, NUTF2, NXN, OGFOD1, OLA1, OR52I1, OSTM1, OTUD1, OXTR, P3H1, P3H4, P4HA1, P4HA2, PALLD, PALMD, PAPSS2, PAWR, PCBP4, PCCA, PCGF5, PDCD1LG2, PDCL3, PDE12, PDGFRB, PDK1, PDLIM1, PDLIM5, PDLIM7, PDP2, PEDS1-UBE2V1, PEG10, PELI2, PFKFB2, PFN2, PGGT1B, PGLS, PGM1, PHC2, PHKB, PHLDA2, PHLDB2, PHTF2, PIGL, PIGS, PIP4K2C, PKD2, PLAAT3, PLOD2, PLPP4, PLXDC2, PMF1, PMS2, POP5, PORCN, POSTN, PPDPF, PPFIBP2, PPME1, PPP1R18, PPP1R37, PPP3CC, PRDX6, PRIM2, PRKACB, PRKAR1B, PRKAR2B, PRKD1, PRKG1, PRR5L, PRSS23, PSTPIP2, PTBP3, PTCD3, PTPRF, PTPRK, PTRHD1, PTS, PTTG1IP, PXDC1, PYCR1, PYGB, RAB31, RABAC1, RABGGTA, RABGGTB, RAET1L, RAI1, RAI14, RAPH1, RARRES2, RASGRF2, RASGRP1, RASSF3, RBM24, RBPMS, RC3H2, RCC2, REEP3, REST, RFLNB, RGS7, RHOB, RHOT2, RNF144B, RNF150, RNF180, RNF216, RNF41, RNPEP, RP9, RPS27L, RUSC2, S100A16, SALL1, SATB1, SAXO6, SBDS, SCARF2, SCG5, SCRN1, SDAD1, SDC2, SEC23B, SEC24A, SEC24D, SELENOS, SELPLG, SENP5, SERINC2, SERPINH1, SESN2, SFRP2, SFXN1, SGCE, SGPP1, SH2B3, SH3GLB1, SH3RF1, SIAH1, SIDT2, SINHCAF, SIPA1L3, SKIC8, SLC16A3, SLC1A4, SLC20A2, SLC24A3, SLC29A3, SLC2A1, SLC2A6, SLC31A1, SLC31A2, SLC35A3, SLC39A13, SLC44A2, SLC7A6, SMIM10, SMURF1, SMURF2, SMYD2, SNAI2, SNAP23, SNRPA1, SNTB1, SNU13, SNX12, SORBS3, SORCS2, SORT1, SOX13, SPATS2, SPATS2L, SPECC1, SPOPL, SPRYD3, SPTLC2, SRA1, SSTR1, SSX4B, ST3GAL1, ST3GAL5, STAT4, SULF2, SYNC, SYNGR2, SYNJ2BP-COX16, SYT15, TADA2A, TAGLN, TANC1, TANC2, TAS2R4, TBC1D10A, TBC1D2, TCEAL4, TCEAL6, TDG, TENM3, TENM4, TES, TFAP2A, TGFB1I1, TGFBRAP1, THAP5, THBS1, THBS2, TIAM1, TIMM8B, TIPARP, TJP1, TLE4, TLE5, TLR4, TMEM108, TMEM11, TMEM117, TMEM126A, TMEM167A, TMEM169, TMEM214, TMEM45A, TNFRSF12A, TNFRSF19, TNFRSF21, TNFSF4, TNIP1, TOM1, TOMM40, TOX2, TP53I13, TPD52L1, TPM2, TRAF4, TRAF5, TRAF7, TRIM32, TRIM39-RPP21, TRMT44, TSC22D3, TSPAN18, TSPAN9, TSPO, TSPYL4, TSR3, TUFT1, TVP23B, TVP23C, TXNIP, U2AF2, UBALD1, UBE2Q1, UBE2V2, UBL3, UCHL1, UGCG, ULBP2, UNC5B, UPP1, UQCC5, UQCR10, UQCRC1, URM1, USB1, VAMP8, VASP, VEGFC, VLDLR, VPS37A, VPS72, VSNL1, WASF1, WDR1, WDR18, WDR41, WNT5A, WNT5B, WWC2, WWC3, XYLT1, ZCCHC10, ZDHHC1, ZDHHC17, ZFP69B, ZKSCAN7, ZNF132, ZNF23, ZNF280B, ZNF284, ZNF410, ZNF484, ZNF486, ZNF526, ZNHIT1, ZNRD2, ZSWIM6

Column: 41467_2024_45308_MOESM13_ESM.xlsx-5f-Unnamed_2
Genes (562): ABCA1, ABTB2, ACKR3, ACKR4, ACTC1, ADA, ADAM12, ADAMTS5, ADAP1, ADCY4, ADORA1, AGL, AHNAK2, AKR1B1, AKR1B10, AKR1C3, ALDH5A1, ALPL, ALS2CL, ANGPTL1, ANGPTL4, ANKEF1, ANKRD1, ANKRD26, ANO3, APLP1, APOL1, APOL2, APOL3, APOL6, AQP1, ARHGAP27, ARHGAP28, ARHGAP42, ARHGEF3, ARVCF, ASB5, ASPN, ATP13A3, ATP2A3, ATP6V1G1, ATP7B, ATP8A1, B2M, BAMBI, BATF2, BHLHE40, BIRC3, BLOC1S2, BMF, BMP6, BRINP1, BTG2, BTN3A3, C12orf56, C1QTNF1, C1RL, C1S, C3, C4orf33, CAB39L, CACNA1H, CAPS2, CCDC102B, CCDC68, CCDC69, CCN5, CCT6B, CD14, CD2AP, CDA, CDC42EP5, CDK6, CDKN1C, CDKN2B, CDO1, CELSR1, CEMIP2, CGNL1, CH25H, CHIC1, CHST11, CIMAP1B, CKB, CLCN5, CLDN1, CLGN, CLIC3, CLIP4, CLN8, CMPK1, COMP, CPA4, CPNE7, CPNE8, CRABP2, CREB5, CREG1, CRIP2, CRLF1, CTSH, CTSS, CXADR, CXCL1, CXCL10, CXCL2, CXCL5, CYFIP2, CYP1B1, CYP4V2, CYP7B1, DAAM1, DBP, DCBLD1, DCP2, DDX60, DDX60L, DENND1B, DEPTOR, DHX58, DIO2, DNAI4, DNAJB9, DNER, DORIP1, DPY19L2, DRAM1, DTX3L, DUSP16, DUSP3, DYNC2LI1, DYNLT3, DYSF, EDIL3, EEF1A2, EFHD1, EGFL7, ELFN2, ENC1, ENO3, ENPP4, ENTPD7, EOGT, EPB41, EPHB2, EPPK1, EPS8L2, EPSTI1, ESM1, F2RL1, FAAH, FABP3, FAM3C, FANK1, FAS, FBXO2, FBXO32, FBXO6, FDXR, FGF1, FGF2, FLRT3, FMNL1, FOLR3, FSD1L, FUCA1, FZD3, FZD5, FZD6, GABARAPL1, GALNT12, GALNT16, GALNT5, GASK1B, GATA6, GBP1, GBP2, GBP3, GBP4, GCA, GDF15, GDF6, GFRA1, GHR, GJA1, GLRB, GMPR, GOPC, GPC6, GPNMB, GPR155, GPR173, GPR180, GPRC5C, GPX3, GRIP1, GSKIP, GUCY1A2, GXYLT1, GXYLT2, HDX, HEATR5A, HECTD2, HELZ2, HERC5, HERC6, HES4, HES6, HEY1, HFE, HHAT, HINT3, HLA-A, HLA-C, HLA-E, HLA-F, HMCN1, HMGCS1, HOXB2, HSD17B14, HSD3B7, HSPA4L, HSPB8, ICAM1, ICOSLG, IER3, IFI35, IFI44, IFI44L, IFI6, IFIH1, IFIT1, IFIT2, IFIT3, IFIT5, IFNGR1, IGFBP5, IL15RA, IL1A, IL1B, IL6, IL7, INA, INHBA, INHBB, IPMK, IRAK2, ISG15, ITGAV, ITPKB, ITPR1, ITPR2, KANK4, KAZALD1, KBTBD8, KCNH1, KCNJ12, KCNJ6, KCNK15, KCNMB4, KIF21A, KIF26B, KLF4, KLHL13, KLHL24, KLHL28, KNDC1, KRT18, KRT7, KRT81, KRT86, KYNU, L1TD1, LAMA3, LAMC2, LAP3, LCA5L, LCP1, LDLRAD4, LGALS3BP, LGALSL, LIF, LIG4, LIPG, LPAR6, LRP1B, LRRC1, LRRC15, LRRC17, LUM, LURAP1L, LY6E, LYN, LYPD3, MAMDC2, MAN2A1, MAP3K2, MAP7, MAP7D2, MAP9, MBP, MCTP1, MFAP3L, MFAP4, MFAP5, MGARP, MGP, MGST2, MMP10, MMP12, MMP15, MMP3, MN1, MOSPD2, MOV10L1, MSMO1, MX1, MYD88, MYORG, NALCN, NAMPT, NAP1L3, NBEAL1, NCAM2, NCF2, NEBL, NEFL, NEK1, NEK7, NFE2L3, NFKBIZ, NINJ1, NIPAL4, NMI, NOTUM, NPL, NPTX1, NPTXR, NRBF2, NRCAM, NTN4, NUDT14, OCIAD2, OLR1, OPCML, ORAI3, OSTM1, P4HA3, PABPC4L, PALMD, PAPPA, PARP10, PARP12, PARP14, PARP8, PARP9, PCDH7, PCDH9, PCMTD1, PCSK5, PDPN, PGAP1, PGF, PGM2L1, PI16, PLA2G4C, PLAAT4, PLAC8, PLD1, PLEK2, PLEKHA1, PLEKHG1, PLEKHN1, PLK2, PLOD2, PLS1, PLSCR1, PLSCR4, PLXNC1, PMEPA1, POSTN, PPM1H, PPP1R14C, PPP1R3C, PPP1R9A, PPP4R2, PRR5L, PSMB10, PSMB8, PSMB9, PTGFR, PTGFRN, PTGIR, PTHLH, PTPN3, PWWP2B, QPCT, QPRT, RAB27B, RAB3IP, RAD9B, RASD1, RASEF, RASSF2, RASSF7, RENBP, RET, RETREG1, RFLNA, RHOJ, RIGI, RIPK4, RNF112, RNF213, ROS1, RRAD, RRAGD, RRM2B, RTN4R, RTP4, S100A4, SAMD5, SAMD9, SAMD9L, SAMHD1, SAT1, SATB1, SCAF11, SCARB1, SCD, SCG2, SELPLG, SEMA3C, SEMA5A, SERPINE2, SERPINI1, SESN3, SFR1, SFRP1, SFRP2, SGK3, SH3BGRL, SH3RF2, SHC3, SHFL, SHISAL1, SLC12A7, SLC15A3, SLC16A4, SLC17A5, SLC22A23, SLC26A2, SLC27A2, SLC29A4, SLC2A12, SLC2A13, SLC30A7, SLC35A3, SLC39A8, SLC41A2, SLC46A3, SLC47A1, SLITRK6, SNCG, SOD2, SORCS2, SOX4, SP110, SPATA18, SPON2, SQSTM1, SRPX2, SRRM3, SSC5D, STAT1, STAT4, STK38L, STMN3, STXBP3, SULF2, SVIP, SYNGR2, SYT14, SYT15, TAP1, TBC1D19, TBC1D8B, TCIM, TCN2, TENM4, TGFBI, TGFBR1, TGM1, TGM2, THEMIS2, THSD1, TIAM1, TLCD1, TLL2, TLR3, TLR4, TLR6, TM7SF2, TMEM132B, TMEM135, TMEM140, TMEM144, TMEM150C, TMEM170B, TMEM217, TNFAIP2, TNFAIP6, TNFAIP8, TNFRSF10A, TNFRSF10C, TNFSF4, TNFSF9, TNNT1, TP53I3, TP53INP1, TPD52, TPD52L1, TPK1, TRANK1, TRIB2, TRIM21, TRIM22, TRIM23, TRIM29, TRIM47, TRIM69, TSPAN11, TSPAN2, TSPAN33, TUBA4A, TUFT1, TXNIP, UBA7, UBE2L6, ULBP2, USP18, VWA5A, WNT2, XAF1, YOD1, ZC3H12B, ZC3HAV1, ZMAT3, ZNF221, ZNF253, ZNF254, ZNF396, ZNF404, ZNF525, ZNF626, ZNF678, ZNF680, ZNF721, ZNF737, ZNF790, ZNFX1, ZSCAN31

Column: 41467_2024_45308_MOESM13_ESM.xlsx-5f-Unnamed_10
Genes (10): CTRL, HLA-A, HLA-E, IFI35, IFI6, IFIT1, IFIT3, IFIT5, ISG15, STAT1

Column: 41467_2024_45308_MOESM13_ESM.xlsx-5g-Figure_5g
Genes (238): ABHD2, ACTC1, ADGRE5, ADRM1, AGPAT5, AK4, AMD1, ANKRD1, ANLN, ARHGAP11A, ATIC, ATP6V0B, BAIAP2L1, BCAR3, BHLHE40, BHLHE41, BMAL2, BNC1, BRIP1, BTG3, CCDC34, CCNA2, CCND1, CCNF, CCT5, CCT7, CDC6, CDCA2, CDCP1, CDKN3, CENPE, CENPO, CENPU, CHAF1B, CMIP, CNN1, CSE1L, CTPS1, CYCS, DBN1, DDX21, DHFR, DNAJB4, DRAP1, DTL, DUSP5, DUSP6, E2F8, EBNA1BP2, EIF2B3, EIF4E, EIF6, ERCC2, ETS1, ETV5, EVI2A, EXO1, EXOSC9, FANCI, FARSB, FASN, FEN1, FHOD3, FKBP4, FMN1, FOSL1, FXN, G3BP1, GATAD2A, GGH, GINS1, GINS3, GLIPR1, GPATCH4, GPR3, GPRC5A, GRPEL1, GSTO1, GTF3C6, GTPBP4, H1-2, H2AC13, H2AC14, H2AC15, H2AC18, H2AZ1, H2BC11, H2BC13, H3C15, H4C14, H4C15, HAS2, HAT1, HJURP, HPCAL1, HSPE1, HSPH1, HYOU1, IGFBP5, IL1B, ILF2, ITGA3, ITGA6, JUN, KIAA1549L, KIF23, KIFC1, KPNA1, KRT34, LMNB1, LRP8, LRRC8A, LTO1, LY6K, MAD2L1, MASTL, MB21D2, MCM4, MCM7, MCOLN2, MELK, MET, MICAL2, MIS18A, MMACHC, MMP16, MND1, MRPL24, MRPS23, MRPS28, MYO19, MYPN, NAA20, NASP, NAV3, NCAPG, NCAPH, NCEH1, NDC1, NET1, NETO2, NOL10, NOL6, NOP56, NOP58, NRG1, NRIP3, NUP93, ODC1, OSGIN2, PACSIN2, PALM2AKAP2, PBK, PDCD1LG2, PDCL3, PDGFC, PEG10, PFKP, PHLDA1, PKD2, PLEKHB2, PLK4, POLD2, PPIF, PPP1R14B, PRC1, PSMD2, PTP4A1, PTTG1, RACGAP1, RAD51AP1, RAN, RANBP1, RASGRP1, RASSF9, RBM14-RBM4, RFC2, RMI2, RNASEH2A, RNF182, RPA2, RPF2, RRM2, RTTN, RUMY1, RUMY2, RUMY3, RUMY4, S100A16, SACK1D, SDC1, SERINC2, SERPINE1, SH2D4A, SIGMAR1, SLC16A3, SLC16A6, SLC19A1, SLC20A1, SLC43A3, SLC7A1, SLC8A1, SLC9A7, SLIRP, SMTN, SPCS3, SPDL1, SSR3, STIL, STIP1, SUV39H2, TACC3, TEX30, TFB1M, TFRC, THOC3, TIPIN, TMEM158, TMEM38B, TMEM71, TNFRSF10D, TNFRSF12A, TOMM34, TPM1, TPX2, TRIM55, TRIP13, TRMT6, TSPAN13, UAP1, UBASH3B, UBE2S, UBE2T, UHRF1, VPS53, WDFY2, WDR43, ZBTB2

Column: 41467_2024_45308_MOESM13_ESM.xlsx-5k-Unnamed_12
Genes (150): ABHD13, ACTB, ADAT2, ADCY9, ALX1, APC, AQP9, AQR, ASPH, BCKDHB, BEND3, BRF2, C18orf63, CA5A, CAMTA1, CAPS2, CCBE1, CDH8, CLEC14A, COL28A1, COL6A2, CSNK1G3, DAB1, DDX53, DHRS4, DPY19L4, DUSP10, DVL1, EBF1, EFEMP1, EGR2, ELN, EPB41L4B, ERBIN, ETV7, EXD3, EYA1, FABP12, FAT1, FHL1, FOXD4L5, FTCDNL1, GABRE, GALNT12, GDF10, GFI1B, GOLGA8G, GOLM2, GRIK2, HSF2, HTRA1, HYDIN, INO80D, INSR, INTS10, ITIH5, JARID2, JPH3, KCTD10, KDM4C, KIF25, KMT2A, LAPTM4A, LIMCH1, LRP2, LRRC7, LTBP2, MAN1A1, MAST2, MBL2, MED23, MINDY4, MRPS34, MUC5B, NAV3, NBPF19, NDEL1, NDUFS4, NDUFS7, NELFB, NHLRC2, NKX1-1, NPAS3, NRN1, NSUN5, NTPCR, NUDT4B, PALMD, PAX7, PDE4D, PDLIM1, PLCG1, PPARGC1A, PPP1R17, PPP1R1C, PRKCB, PRR16, PRTN3, RBM43, RHOBTB1, ROR1, RPL22L1, SARDH, SASH1, SCMH1, SEC22B, SECTM1, SEM1, SGCD, SGMS2, SKIC8, SLC17A3, SLC1A3, SLC25A46, SLC35E2B, SLC5A12, SLC6A15, SMAD6, SMARCC2, SMARCD2, SMYD1, SNX9, SPTSSA, SRMS, TBL1X, TCF3, TENM2, TLE1, TMA16, TMEM216, TMEM250, TMEM45B, TMEM74, TP53TG3B, TP53TG3F, TP63, TRIB1, TRIM67, TSC1, TSHZ3, TYW5, UBASH3B, VOPP1, VPS33A, WDR27, WWOX, ZBTB18, ZBTB7A, ZNF469, ZNF579

Column: 41467_2024_45308_MOESM13_ESM.xlsx-5k-Unnamed_17
Genes (1045): AAAS, ABCB6, ABHD11, ABHD12, ABHD2, ABL2, ACLY, ACOT7, ACOT9, ACTC1, ACTL6A, ACTN1, ACTN4, ACTR2, ACYP2, ADAM32, ADAMTS4, ADAT1, ADAT2, ADGRE5, ADGRL4, ADIPOR1, ADRM1, AGAP1, AGAP3, AGPAT5, AK2, AK4, AK5, AKT1, ALDH1B1, ALG3, ALG5, ALKBH8, AMD1, AMOTL1, ANKRD1, ANKRD6, ANKUB1, ANLN, ANP32A, AP1B1, AP1S3, APOLD1, ARHGAP11A, ARHGAP19, ARHGAP22, ARHGAP31, ARHGDIA, ARK2N, ARL6IP1, ARPC2, ARPP19, ASAH2B, ASH2L, ATAD3A, ATG101, ATG16L1, ATG3, ATIC, ATL2, ATP13A2, ATP1B3, ATP6V0B, ATP6V0C, ATP6V1B2, ATP6V1C1, ATP6V1E1, AUNIP, AUP1, AURKAIP1, AVEN, B3GLCT, B4GALT4, BAIAP2L1, BANK1, BAP1, BAX, BCAR3, BHLHE40, BHLHE41, BMAL2, BNC1, BNIP1, BOLA2, BOLA3, BRIP1, BTG3, BUB3, BZW2, C2CD2, C5orf34, CA13, CACNB2, CACYBP, CALCRL, CAP1, CAPZA1, CARHSP1, CARM1, CBFB, CBX4, CCDC138, CCDC34, CCDC43, CCDC50, CCDC77, CCDC88C, CCN1, CCNA2, CCND1, CCND2, CCND3, CCNF, CCT5, CCT7, CCT8, CD151, CD274, CD320, CDA, CDC6, CDC7, CDCA2, CDCA7L, CDCP1, CDK2AP2, CDK4, CDKL2, CDKN3, CDR2, CENPB, CENPE, CENPO, CENPU, CENPW, CEP15, CFAP20, CFL1, CFL2, CHAF1B, CHEK1, CHKA, CHPT1, CHRNA10, CHST3, CHST7, CISD2, CITED2, CKAP5, CKS2, CLCN7, CLMP, CLOCK, CLPTM1L, CLTA, CLTB, CLUH, CMC2, CMIP, CMTM4, CMTM7, CNN1, CNST, COA1, COA7, COMMD4, COPS6, COPS8, COQ10B, CORO1C, COTL1, COX11, COX6C, COX7A2, COX7B, CPN2, CPSF2, CS, CSE1L, CSPG4, CSRP1, CTNNBL1, CTPS1, CYB5B, CYB5R2, CYC1, CYCS, CYP4V2, DAD1, DAGLB, DBF4B, DBN1, DBNL, DCAF4, DCAF7, DCBLD2, DCK, DCLRE1B, DDX11, DDX21, DGCR8, DHDDS, DHFR, DHRS11, DHRS7, DHX15, DHX16, DIAPH1, DKC1, DNAJB4, DPAGT1, DPP3, DPP9, DPY30, DRAP1, DTL, DTYMK, DUSP1, DUSP14, DUSP4, DUSP5, DUSP6, DUT, DUX4, DYNC2I2, DYRK3, E2F7, E2F8, EBNA1BP2, ECT2, EDIL3, EEF1E1, EEFSEC, EFR3B, EIF1AX, EIF2B3, EIF3B, EIF4A1, EIF4E, EIF4G1, EIF6, ELAVL1, ELL2, ELMOD2, EMC3, EMC7, ENC1, ENO1, ENPP1, ENTPD5, EPG5, EPHB1, EPN1, ERCC2, ERF, ERGIC1, ERO1A, ERRFI1, ESM1, ETF1, ETS1, ETS2, ETV5, EVA1A, EVI2A, EXO1, EXOSC4, EXOSC8, EXOSC9, EZR, F13B, F3, FABP5, FAM107A, FAM50B, FAM78B, FANCI, FAR2, FARSB, FASN, FBXO33, FBXO34, FEN1, FERMT1, FERRY3, FGF1, FHOD3, FKBP4, FLNB, FMN1, FMNL2, FOSL1, FRMD4A, FRMPD4, FTSJ1, FUS, FXN, FZD3, G3BP1, GABRA5, GADD45A, GADD45B, GALNT1, GAPVD1, GAS2L3, GAS6, GATAD2A, GATM, GBA3, GDNF, GEMIN4, GEMIN5, GET1, GET4, GFM2, GFUS, GGH, GINS1, GINS3, GIT1, GLIPR1, GLO1, GLRX2, GLRX3, GMPS, GNA12, GNAZ, GNL3L, GNPNAT1, GOT1, GOT2, GPAT2, GPATCH4, GPER1, GPI, GPM6B, GPR3, GPRC5A, GPS1, GRK5, GRK6, GRPEL1, GSK3A, GSK3B, GSKIP, GSPT1, GSR, GSTO1, GTF2E1, GTF3A, GTF3C6, GTPBP4, GYS1, H1-1, H1-2, H2AC13, H2AC14, H2AC15, H2AC18, H2AX, H2AZ1, H2AZ2, H2BC11, H2BC13, H2BC26, H3C1, H3C10, H3C13, H3C15, H4C1, H4C14, H4C15, HACD2, HACD3, HAPSTR1, HAS2, HAT1, HAUS2, HAUS8, HBS1L, HCFC1, HEATR3, HERC4, HGS, HIGD1A, HINT1, HJURP, HM13, HMGB3, HNRNPA2B1, HNRNPF, HNRNPH1, HOMER1, HPCAL1, HS3ST3A1, HSP90AA1, HSP90AB1, HSPA4, HSPA4L, HSPA8, HSPA9, HSPE1, HSPH1, HUS1, HYOU1, ID1, ID3, IER2, IER5, IFRD2, IGFBP5, IL1B, IL4R, ILF2, ILF3, IMPDH1, INA, ING2, INHBB, INPP1, INTS1, INTS6, IPO13, IPO9, IQGAP3, ITGA3, ITGA6, JADE3, JKAMP, JUN, KAT5, KCNH2, KCNQ5, KCTD15, KCTD16, KHDRBS3, KIAA1549L, KIF17, KIF23, KIF24, KIFBP, KIFC1, KLF16, KLF6, KLHDC9, KLHL15, KLHL2, KPNA1, KPNA2, KPNA3, KPNA4, KPNB1, KRT34, LACTB, LAMTOR1, LAP3, LARP4B, LDHB, LEKR1, LEPROTL1, LHFPL2, LIMCH1, LIMD1, LMNB1, LMNTD1, LPXN, LRP8, LRRC47, LRRC8A, LSG1, LSM3, LTO1, LTV1, LY6K, LYPD6B, LYPLA1, MACROH2A1, MAD2L1, MAMDC2, MANF, MAPK1IP1L, MAPRE1, MASTL, MAT2A, MB21D2, MBTPS2, MCM10, MCM4, MCM7, MCMBP, MCOLN2, MDH2, MDM2, ME2, MED27, MELK, MET, METAP1, METRNL, METTL1, METTL2A, METTL2B, METTL8, MFN2, MFSD12, MGA, MGAT5, MGLL, MICAL2, MICALL1, MICOS10, MIF, MIS18A, MMACHC, MMD, MMP16, MND1, MORF4L2, MPZL1, MRAS, MRFAP1, MRPL13, MRPL15, MRPL20, MRPL24, MRPL3, MRPL33, MRPL34, MRPL36, MRPL37, MRPL39, MRPS12, MRPS16, MRPS23, MRPS28, MRPS31, MRPS5, MRPS7, MRTO4, MSN, MT1X, MTA2, MTAP, MTFR1, MTMR2, MTMR6, MTOR, MTRR, MUL1, MUS81, MYO10, MYO19, MYPN, NAA20, NAA50, NACC1, NADK, NAE1, NAGK, NANS, NASP, NAT10, NAV2, NAV3, NBN, NCAPG, NCAPH, NCBP2AS2, NCEH1, NCLN, NCR3LG1, NCS1, NDC1, NDE1, NDST3, NDUFAB1, NDUFAF4, NDUFAF5, NDUFB10, NDUFB3, NDUFC2-KCTD14, NDUFS5, NEK10, NET1, NETO2, NF2, NHLRC2, NIFK, NLN, NOC3L, NOL10, NOL6, NOLC1, NOP2, NOP56, NOP58, NOPCHAP1, NPAS2, NPC1, NR5A2, NRBF2, NRG1, NRIP3, NRM, NT5DC2, NT5DC3, NTAQ1, NUBP1, NUP107, NUP155, NUP35, NUP42, NUP58, NUP93, NUTF2, OARD1, ODC1, OGDH, OR4F15, OSGIN2, OSTM1, OTUD3, OXSR1, P2RX5, PACSIN2, PAFAH1B2, PAICS, PAK4, PALM2AKAP2, PANK4, PAQR3, PARD6G, PARL, PBK, PCYT1A, PDAP1, PDCD1LG2, PDCL3, PDE12, PDGFC, PDSS1, PDSS2, PEG10, PEMT, PEX26, PFDN1, PFKL, PFKP, PFN1, PGAM1, PGAM5, PGM2, PHLDA1, PHLDA2, PHTF2, PIAS2, PIGO, PIGP, PINK1, PINX1, PISD, PITRM1, PKD2, PKM, PLAUR, PLCB4, PLEKHB2, PLK4, PLN, PLP2, PLPP4, PNMA1, PNMA2, POC1A, POLA1, POLD2, POLE, POLH, POLR3B, POLR3G, POLRMT, POM121, PON2, POP1, PPIF, PPIL1, PPM1L, PPP1R12A, PPP1R14B, PPP2CA, PPP2R1B, PRC1, PRELID1, PRIM2, PRKAG2, PRKCB, PROSER3, PRSS23, PSMA1, PSMA4, PSMA7, PSMB5, PSMC1, PSMC5, PSMD1, PSMD11, PSMD12, PSMD14, PSMD2, PSMD4, PSMD6, PSMD7, PSMD8, PSME3, PSMG1, PTBP1, PTDSS1, PTGES3, PTP4A1, PTPMT1, PTPN1, PTPN20, PTS, PTTG1, PVR, PWP2, RAB27B, RAB35, RAB3B, RAB8A, RACGAP1, RAD18, RAD51AP1, RAD51C, RAD54L, RALY, RAN, RANBP1, RANGAP1, RAP1GDS1, RARS1, RASGRP1, RASSF1, RASSF9, RAVER1, RBBP4, RBL1, RBM14-RBM4, RBM19, RBM22, RBM26, RCAN1, RCAN3, RCC1, RCC2, REEP3, REP15, RFC2, RFC3, RFK, RFPL4B, RGS18, RHEB, RHNO1, RHOB, RHOC, RIBC2, RMI2, RNASEH2A, RND3, RNF14, RNF182, RNF19B, RNF25, RNF26, RNGTT, RNPS1, RPA2, RPF2, RPL26L1, RPL39L, RPP30, RPTOR, RRAS2, RRM1, RRM2, RRP1, RRP15, RTTN, RUMY1, RUMY2, RUMY3, RUMY4, RUSF1, S100A16, S1PR1, SACK1D, SAE1, SAR1B, SART3, SCARB1, SCFD2, SCLT1, SCML2, SCNM1, SCRIB, SDC1, SDE2, SDHB, SEC11C, SEC13, SEC23IP, SEH1L, SEMA3E, SERBP1, SERINC2, SERINC5, SERPINE1, SFPQ, SFR1, SFRP4, SGTA, SH2D4A, SH3BP4, SIGMAR1, SIPA1L3, SIRPA, SIX3, SLAIN2, SLC12A4, SLC16A3, SLC16A6, SLC17A9, SLC19A1, SLC20A1, SLC22A4, SLC25A32, SLC25A39, SLC25A4, SLC25A44, SLC35A4, SLC35B1, SLC35B4, SLC39A6, SLC43A3, SLC7A1, SLC8A1, SLC9A7, SLIRP, SMARCA4, SMIM12, SMOX, SMS, SMTN, SMURF2, SNRPA1, SNRPB, SNRPB2, SNRPC, SNX25, SORD, SORT1, SPARCL1, SPATA12, SPATS2L, SPC24, SPCS3, SPDL1, SPHK1, SPOCD1, SRBD1, SRM, SRP9, SRRT, SRSF1, SRSF3, SRSF9, SSR3, SSRP1, STAC2, STIL, STIP1, STK17A, STK25, STMN1, STRAP, STRN4, STT3B, STX3, SUGT1, SUPT16H, SUPV3L1, SURF4, SURF6, SUV39H2, SYK, SYNC, SYNCRIP, TACC3, TACO1, TACSTD2, TAF13, TAF5L, TAGLN2, TBCE, TCERG1, TCOF1, TEK, TEX10, TEX2, TEX30, TFAM, TFB1M, TFPT, TFRC, TGM2, THOC3, TIMM17A, TIMM21, TIMM22, TIMP3, TIPIN, TM7SF3, TMBIM6, TMEM126B, TMEM135, TMEM154, TMEM158, TMEM160, TMEM167A, TMEM181, TMEM192, TMEM245, TMEM255B, TMEM33, TMEM38B, TMEM41A, TMEM71, TMSB4X, TMSB4Y, TNFAIP6, TNFRSF10D, TNFRSF12A, TNIP2, TNPO2, TOMM34, TOMM5, TOR1A, TOR1AIP2, TP53I13, TPI1, TPM1, TPX2, TRA2B, TRAP1, TRIM28, TRIM55, TRIP13, TRMT1, TRMT6, TRMU, TSLIG3A, TSN, TSPAN13, TTC31, TTL, TTLL12, TTLL4, TTYH3, TUBA1A, TUBA1B, TUBA1C, TUBB2A, TUBB4B, TUBB6, TUBG2, TUFM, TUSC3, U2AF2, UAP1, UBA2, UBASH3B, UBE2A, UBE2C, UBE2K, UBE2L3, UBE2M, UBE2N, UBE2S, UBE2T, UBE3C, UBIAD1, UBR7, UCK2, UHRF1, UMPS, UQCRFS1, USP13, USP14, UTP3, VASP, VDAC1, VDAC2, VEGFA, VKORC1L1, VPS25, VPS4A, VPS53, VRK2, WDFY2, WDR1, WDR12, WDR18, WDR43, WDR5, WDR7, WDR74, WDR81, WNT5B, WSB2, XKR8, XRCC5, XTBD1, XYLT1, YIF1A, YIF1B, YKT6, YRDC, ZBED4, ZBTB2, ZBTB21, ZBTB45, ZBTB8A, ZBTB9, ZDHHC5, ZNF165, ZNF35, ZNF367, ZNF442, ZNF473, ZNF511, ZNF57, ZNF670, ZSCAN9

Column: 41467_2024_45308_MOESM13_ESM.xlsx-6b-Unnamed_7
Genes (165): A2M, ACTA2, ADAM10, ANOS1, APOC1, APOD, ARG1, ARG2, BGN, BMP2, C3, CA9, CCL2, CCL3, CCL5, CCL7, CCN2, CD248, CD274, CD96, CNN2, COL1A1, COL1A2, COL3A1, COL5A1, COL5A2, CSF2, CXCL1, CXCL10, CXCL12, CXCL14, CXCL2, CXCL5, CXCL8, CXCL9, DCN, DDR2, DES, EGF, ELN, FAP, FBN1, FGA, FGF10, FGF18, FGF2, FGF7, FGF9, FGFBP1, FGFBP2, FLT4, FN1, FOSL1, FOSL2, FZD10, GDF6, HAS2, HGF, HIF1A, HMGA2, HPSE2, HSF1, ICAM1, IDO1, IFNG, IGF1, IGF2, IGFBP2, IGFBP4, IL10, IL11, IL12A, IL17A, IL1A, IL1B, IL1R2, IL2, IL32, IL4, IL6, IL7, ITGA3, ITGA5, ITGB6, JUNB, LAMA1, LAMA3, LAMB3, LAMB4, LAMC2, LAMC3, LDHA, LIF, LOX, LOXL2, MMP1, MMP11, MMP12, MMP13, MMP14, MMP16, MMP19, MMP2, MMP3, MMP7, MMP9, NDNF, NGF, NODAL, NOX4, NREP, OAS1, OSM, PDCD1LG2, PDGFA, PDGFB, PDGFC, PDGFD, PDGFRA, PDGFRB, PDPN, PGK1, PKM, PLAU, PLOD2, POSTN, PPBP, PTGS2, PTHLH, PTK2, SEMA3E, SERPINA11, SERPINA12, SERPINA3, SERPINA4, SERPINA5, SERPINA9, SFRP1, SLPI, SPARC, SPP1, SPRY1, STC1, TGFA, TGFB1, TGFB2, TGFBR2, THY1, TIMP1, TNC, TNF, TNFRSF10C, TNFRSF6B, TNFSF13B, VCAM1, VCAN, VEGFA, VEGFB, VEGFC, VIM, WNT1, WNT2, WNT3, WNT9A, YAP1

Column: 41467_2024_45308_MOESM13_ESM.xlsx-6b-Unnamed_12
Genes (118): ACTA2, ADAM10, APOD, ARG2, BGN, BMP2, C3, CCL2, CCL7, CCN2, CD248, CD274, CD96, CNN2, COL1A1, COL1A2, COL3A1, COL5A1, COL5A2, CSF2, CXCL1, CXCL12, CXCL2, CXCL5, CXCL8, DCN, DDR2, EGF, ELN, FAP, FBN1, FGF10, FGF18, FGF2, FGF7, FGF9, FGFBP1, FN1, FOSL1, FOSL2, GDF6, HAS2, HIF1A, HMGA2, HPSE2, ICAM1, IGF1, IGF2, IGFBP2, IGFBP4, IL10, IL11, IL12A, IL1B, IL1R2, IL2, IL4, IL6, IL7, ITGA3, ITGA5, ITGB6, JUNB, LAMA1, LAMA3, LAMB3, LAMB4, LAMC2, LAMC3, LDHA, LOX, LOXL2, MMP1, MMP12, MMP13, MMP14, MMP16, MMP19, MMP2, MMP3, NGF, NOX4, NREP, PDCD1LG2, PDGFA, PDGFC, PDGFD, PDGFRA, PDGFRB, PGK1, PKM, PLAU, PLOD2, POSTN, PTGS2, PTHLH, PTK2, SEMA3E, SPARC, SPP1, SPRY1, STC1, TGFA, TGFB1, TGFBR2, THY1, TIMP1, TNC, TNFRSF6B, VCAM1, VCAN, VEGFA, VEGFB, VEGFC, VIM, WNT2, WNT3, YAP1

Column: 41467_2024_45308_MOESM13_ESM.xlsx-8a-Unnamed_1
Genes (5): ACTA2, ANKRD1, COL1A1, HAS2, INHBA

Column: 41467_2024_45308_MOESM13_ESM.xlsx-s1a-Unnamed_1
Genes (10): ACTA2, ANKRD1, CCN2, COL11A1, COL5A1, INHBA, MMP16, PLOD2, POSTN, PYCR1

Column: 41467_2024_45308_MOESM13_ESM.xlsx-s3e-Unnamed_1
Genes (271): ABCG2, ACVR1B, ADIPOQ, AHR, AICDA, AKT1, AKT2, AKTIP, ALKBH2, ALX1, ARHGAP21, AURKA, AXIN2, AXL, BAG3, BATF2, BCL2L1, BIRC2, BIRC7, BMI1, BMP2, BMP4, BMP7, BRCA1, BRF2, BSG, C3, CA9, CAV1, CCL2, CCL20, CCL21, CCN2, CCN5, CCND1, CCND2, CCR2, CCR7, CD14, CD24, CD44, CDH1, CDH2, CDKN1A, CDKN1B, CEACAM6, CEBPB, CGN, CKB, CLDN1, CLDN4, CLU, COL1A1, CRIPTO, CSF2, CTNNB1, CTNNBIP1, CTNND1, CXCL12, CXCL14, CXCL8, CXCR4, DAB2, DAG1, DCLK1, DDR2, DEDD, DKK1, DVL2, EDN1, EDNRA, EED, EGF, EGFR, EIF3E, EIF3I, EIF5A, ENO1, ERBB2, ERG, ESRP1, ETS1, ETV4, ETV5, EZR, FAS, FGF2, FGL2, FHL2, FLT1, FMNL2, FOXA1, FOXA2, FOXF1, FOXJ2, FOXM1, FOXQ1, FYN, FZD4, GCNT2, GFER, GJA1, GKN1, GLI1, GPR32, GREM1, GRHL2, GSK3B, HBEGF, HDGF, HGF, HIF1A, HMGA2, HNRNPAB, HRAS, HSF1, HSPA4, HSPA5, HSPA9, ICAM1, ID1, IDH1, IDH2, IGFBP7, IL6, ILK, IRS1, IRS2, ITGA5, ITGAV, ITGB1, ITGB5, JUN, KCNN4, KLF17, KLF5, KLK10, L1CAM, LBX1, LHX2, LIN28A, LOXL2, LYN, MAP2K1, MAPK1, MAPK3, MAPK8, MCAM, MMP2, MMP9, MSN, MST1, MST1R, MTA1, MUC1, MUC4, MYC, NANOG, NBN, NDRG1, NDRG2, NECTIN1, NEDD9, NFKB1, NKX2-1, NOTCH1, NOTCH2, NOX1, NRG1, NRP1, NTN1, ONECUT1, ONECUT2, OPRM1, PAK1, PALLD, PDCD4, PDGFB, PDGFD, PEBP1, PER2, PIAS4, PIK3C3, PIK3CG, PLAC8, PLAU, PLAUR, POMC, PPP2CA, PRKCA, PRKCD, PROM1, PRRX1, PTEN, PTHLH, PTK2B, PTP4A3, PTTG1, RNH1, ROCK1, ROR1, RPS6KA3, SCD, SCUBE3, SDC1, SDC2, SDHAF2, SDHB, SERPINB4, SFRP1, SFRP5, SGPP1, SHOX2, SIRT1, SIX1, SKIL, SKP2, SLC18A1, SLC22A1, SLC22A2, SLC22A3, SLC29A1, SLC29A4, SLC39A6, SMAD2, SMAD3, SMAD4, SMAD7, SNAI1, SNAI2, SOX17, SOX4, SPINT1, SPOCK1, SPRR2A, SPRY1, STARD10, STAT3, STIM1, TAF4B, TBX1, TBX2, TBXT, TGFB1, TGFB2, TGFB3, TGFBR1, TGM2, TLR4, TMPRSS4, TNF, TNFAIP6, TNFSF11, TP53, TP63, TPM3, TRIM33, TRIM62, TUBA1B, TWIST1, TWIST2, USP9X, VHL, VIM, WASF3, WNT5A, YY1, ZBTB33, ZEB1, ZEB2, ZNF217
